Paper: PMC6416347
Gene lists read by software from the paper's tables and supplementary files (Rummagene). Names were converted to human gene symbols, whatever the organism studied; row order is not kept.

Column: 41598_2019_Article_40934.nxml--Name
Caption: Master Mix (High ROX) kit (Vazyme Co. Ltd.). All primers were listed in Table **6**  Danio rerio primers for RT-PCR assaysTarget genePEPCKReverseINSINSRaINSRbGLUT1GLUT2GLUT3LDHALDHBGPGYS1G6PasePFKFB3β-actin
Genes (10): G6PC1, GYS1, INS, LDHA, LDHB, PCK2, PFKFB3, SLC2A1, SLC2A2, SLC2A3
